Gene lists read by software from the paper's tables and supplementary files (Rummagene). Names were converted to human gene symbols, whatever the organism studied; row order is not kept.

Genes (25): AEN, APOBEC3G, APOL6, ARID4B, ARID5B, B2M, BAK1, CCL2, CCR1, CFB, CHMP5, CXCL11, CXCL9, DDX60, DHX58, DTX3L, DUOXA2, EHD4, EIF2AK2, EPSTI1, ETV7, FST, GBP1, GBP2, RIGI
Column: nihpp-2023.05.24.542181v1.pdf-10-ADAR

Genes (25): GBP5, GMPR, HERC6, HLA-F, HSH2D, IDO1, IFI16, IFI44, IFI44L, IFI6, IFIH1, IFITM1, IFITM3, IL4I1, IRF1, IRF2, IRF7, ISG15, ISG20, JUN, LAMP3, LAP3, LGALS9, LGMN, LMO2
Column: nihpp-2023.05.24.542181v1.pdf-10-GBP4

Genes (24): MMP13, MX1, NMI, NR3C1, NUB1, NUPR1, OAS3, OASL, OGFR, OPTN, PIK3AP1, PLEKHA4, PLSCR1, PPM1K, PRKD2, PSMA6, PSMB8, PSMB9, RASGEF1B, RBCK1, RBMS2, RNF114, RSAD2, RTP4
Column: nihpp-2023.05.24.542181v1.pdf-10-LSM12

Genes (26): SAMD9L, SECTM1, SLC15A3, SLFN5, SP110, SPATS2L, SPSB1, TAP1, TAP2, TGM2, TNFAIP3, TNFSF10, TRANK1, TRIM21, TRIM25, TRIM38, UBD, UBE2L6, UBE2Z, USP18, WARS1, XAF1, ZBP1, ZC3HAV1, ZFP36L2, ZNFX1
Column: nihpp-2023.05.24.542181v1.pdf-10-SAMD9

Paper: PMC10245966
